Paper: PMC13737658 (part 2 of 2)
Source: Rummagene, which extracts columns of genes from supplementary tables. Genes are given as human symbols even where the study used another organism, and not in the table's order.

Column: 12864_2026_13514_MOESM4_ESM.xlsx-A_Pituitary_gland-Unnamed_2
Genes (2107): LRP10, SMIM17, FRMD3, LRRTM3, FASN, CLTCL1, CMIP, TRPM8, ITGA11, PPP1R37, PRDM8, VIP, MAML3, C8orf33, CDH7, NR6A1, BAX, LILRB3, CYBB, NBPF4, KCNAB2, SIGLEC7, FAM3C, TMEM43, PNMA3, FOXI2, ITLN1, ABCG4, SLC6A15, F2RL1, GCOM1, DOK7, MCHR1, MAL2, RAX2, CDH2, METTL24, NPR3, APOB, LNP1, ESRP2, PRH1, CXCR1, MEGF6, HES5, TMEM244, GLT8D2, ARHGAP10, PDLIM4, MVK, ZBTB8B, ATP1A3, APOBEC3A, EPHB4, PSEN2, SUSD4, C6orf132, GIMAP5, MAPRE2, SARDH, SIGLEC14, PGRMC1, MYO1B, SLCO2A1, UGT2A1, DBN1, PRB2, AIF1, HYAL2, NEXMIF, ENAM, HCLS1, SNTG2, PCDH18, SYT7, HCFC1, TENM3, SLFN12L, ZYX, IL2RA, GPR68, TEX261, CD68, KLRK1, PYHIN1, APOL2, ACE, LGI2, A2M, VPREB3, C1orf162, GPR34, ARHGEF28, MMP2, PCDHB9, FGFRL1, ZBTB22, MC5R, RASL11B, P2RY8, NLGN3, SHH, ATAD3A, AOC2, SHISA9, SLC2A5, ATP9A, PALM2AKAP2, SSTR5, PIEZO1, PDGFRA, DCAF12L1, MGAT5B, LRRTM4, GJA4, XDH, ORMDL3, IFI16, ZC3H8, MECOM, GTSF1, CIMIP2C, STARD3, SH3GL2, TNFAIP6, ADORA3, LYPD6, ELOVL2, C4A, NAT2, KRABD3, IGSF1, PSG5, CGB2, IFI30, KCND2, KIAA1210, SEZ6, POU1F1, PTPN7, CLIP2, C11orf16, TAF7L, ASB5, KRT40, EPHA7, TLE1, COPZ2, INMT, BBLN, HCK, ADISSP, NOMO1, GALNT13, AVPR1B, CNTNAP4, SH2D4A, ADAMTS15, WSCD1, ACHE, RAB7B, DGKG, SHD, NFAM1, SLC14A2, LTK, CACHD1, EGLN3, ACVR1C, LCTL, CD180, GAS2, FHL3, TRIB2, C2orf72, NPBWR1, SHISAL1, PTAFR, NEFM, CCNF, SIX6, NKG7, GATA2, CDH20, S100A9, SH3GL1, TSPEAR, ASAP2, G6PD, COL15A1, NNAT, BICD2, GALNT14, SRPK3, AMPD3, IFNE, ARG1, GIMAP4, TNFRSF10D, ANXA11, DBI, INHBB, CLIC5, CRHR2, ABCC9, CCDC68, NLGN4X, EMP2, POU2AF2, NMRK2, GDF11, OLFM1, BRINP2, RLN1, SKAP1, SLC13A5, RGS19, TUBB3, MZB1, KLHDC7B, MT3, EFHD1, BEND3, CD300A, CCR2, SCN4A, HAUS7, QPRT, DGKE, ALDH5A1, DCAF4L1, CACNG7, SLAIN1, FZD3, SH2D3C, TMEM119, HTATIP2, CPED1, ARRDC2, HSPB8, MYO7A, MNX1, ADAM23, KCNK3, SGPL1, SH2D1A, TNFAIP1, KLHDC8A, IFT27, ARID3A, AHSP, FAM81B, TOMT, NRCAM, NEK10, EMID1, CGB3, C7, NPL, PCDH10, SLC44A4, NKX2-2, COLEC11, ABCC11, PRR15L, TIAM1, DNAH10, HNF4G, ST18, MAP3K6, SLCO2B1, GRK4, PRCD, MGARP, ABHD1, CORIN, TESC, GOLGA2, PPP1R27, LILRB2, ADGRL2, GABBR2, PLVAP, ALK, PEAR1, LTBP4, LHB, TRPM5, FAM133A, TMEM35A, PLEKHG1, NEO1, BTBD17, UGT3A1, CD53, PLD3, CTCFL, QDPR, FHL2, RHOV, CLEC14A, PCDHB3, GREM2, CD2, CAMK2N1, VSIG1, ARNT2, C11orf21, PIPOX, FGD3, SLC20A2, LGR6, RIIAD1, SLC6A13, NWD1, CA8, HBM, CYFIP2, ROPN1, ITGA8, ESM1, ARHGAP4, CRB1, PXDC1, CD8A, BCAN, MED14, FOXC1, MYO1D, AQP9, TRPV4, NALF2, CTSW, TMCO1, GALNT18, SIK3, SSTR2, GRM1, GPR27, RARRES1, CXXC5, KCNK2, CALY, RSPO3, SOX3, FGFR2, CD93, AQP6, TMEM204, ZBED2, RAMP1, SPMIP6, FGFBP3, PCSK5, COL16A1, TPD52L1, RTKN2, PECR, ACTN1, EXTL1, CD8B, ICAM2, FOXD2, AMZ1, AMPD1, EPB42, PHACTR3, HBD, SLC17A5, MFSD6L, SRMS, TFEB, CYYR1, EMX1, CFAP99, BLM, ZSWIM5, PCDH17, LAPTM4B, FES, GLIPR1, GFPT2, TP53I13, F10, GABRE, HCN1, TIPE2, KLRD1, SPEG, LITAFD, FUS, CCL5, NFATC4, INPP5J, FAM163A, ATP13A5, IMPDH1, PPP1R14A, SYNPO, MYORG, TPO, DACH2, C16orf46, AGR2, GSDME, CHST2, HPCAL4, PLEKHG5, SIRPB2, THSD7B, PCDH11X, FIBIN, EIF2B5, SURF4, S100P, LRRC27, GZMA, IQGAP2, SRRM3, OAZ2, ASPN, SLC25A17, TMEM26, PRF1, RASGEF1A, DLG4, ANO1, TSPAN13, ARHGDIG, DCDC1, ERN2, FCGR1A, WFDC2, TMEM125, MS4A4A, SPINK13, TMEM51, CPZ, WNT4, SLC45A2, KCNH5, FABP12, TMEM229A, ARSD, TMEM255B, PLA2G7, FSHB, ZNF726, CA14, LIN28B, DNAH5, BEND2, SYN2, PPP1R1C, RGPD1, SMOX, GNG8, IRX1, EXOC3L4, KCNK4, NUDT14, GPR6, IGSF9B, TMEM117, SERTAD4, ZFP92, GDA, NUP214, CTXN3, TTYH1, EI24, MMP23B, PEX5L, ADGRG5, UXS1, INPP4B, TOLLIP, EFNA5, GNAZ, GNPTAB, SDC2, VASP, CD3G, NPTX2, ZAR1, CGA, DEUP1, KCNN1, PHOSPHO1, ENPEP, GLRA3, LOC102723407, IGFBP3, ITGB1, TAL1, CPQ, AZU1, GH1, PTH2R, DOCK11, HAPSTR2, GHRHR, LAMC3, MMD2, GJB6, RASIP1, COL4A1, VANGL2, EEIG1, MSN, MFAP4, RIPK4, TAGLN2, NFKB2, C12orf42, FCHSD2, ETV1, UBASH3A, GPAT3, TNXB, VGLL1, UMODL1, DIPK2B, SLC27A3, ALX3, HTR4, HMX3, ARHGEF26, DLG5, SLC9A6, OSCP1, CLSTN1, STK3, KCNC1, TRIM55, VSTM4, C1QTNF1, GABRA2, LDOC1, SETBP1, ASCL1, MYH6, MAST2, MYT1L, NOTCH4, CGN, PAPSS2, WNT9A, BTG3, NXPH1, UPP1, ZNF521, PLA2G4A, ESPNL, CTSE, GASK1A, CNR1, MARCO, PACSIN1, SIGLEC8, FXYD1, DRD4, ITK, OPN3, CCDC134, CD8B2, CCNB3, SLC39A8, GAD2, GFOD2, DRC9, SLC39A1, CNP, FAM43B, PLTP, PDYN, COL6A6, FGD2, SOX18, TMEM176A, LAMP5, LIMCH1, LRRC25, KCNB1, EPHB3, TAFA2, PLAT, FBRSL1, RASEF, OGN, NHERF1, SIGLEC9, FRMD8, GPC5, ECSCR, MPEG1, ZNF157, DMBX1, CEACAM3, KCNJ5, WDR82, GABRG2, CHGB, PHYHIPL, TCIM, MS4A6A, TNFRSF19, LRRC3, PAX2, RASGRP4, EVPL, PCSK1, KLK7, ID4, TESMIN, MN1, GLI1, ENO3, GMNC, HEATR9, TIMP2, NR5A1, SNAP25, APBA2, TIFA, DRC12, EMCN, CCNO, RNF175, RGMB, SLC6A3, SLC27A2, DBH, PLEKHO2, SSTR3, HID1, OSBP2, ACVRL1, ARMCX2, JTB, MEFV, SV2B, EPAS1, LRP8, SLC35E1, HEY2, ABCC8, FAH, TRNP1, GPT, ESRRG, HTN3, FCGBP, C1QA, ATP6V1C2, IGFLR1, IGFBP5, KIF23, ADAMTSL3, CLDN1, VWC2L, CNTN5, MAMDC2, TNR, PCSK2, ZNF628, KRT18, SCARB1, LILRB1, CDHR1, FMN2, HRC, RCN1, SLC7A3, CDT1, CSF1R, FMOD, C11orf87, METRN, TBXT, SPNS2, TNS1, APMAP, HIF3A, TLCD3B, ZCCHC24, ZBP1, TRAT1, NIPAL2, KCNV1, VASH2, DGCR6, PLA2G4F, C1QTNF7, ALDH1A2, CLEC4D, PIWIL1, CD55, SMCO4, CES5A, BGN, MALL, PLCL2, B3GLCT, SEMA3C, HAX1, SLC39A6, SLC24A2, SCN4B, ENPP1, ADCYAP1R1, TNS2, PLPPR5, TRIP10, ASIC4, GSR, ARRDC5, MLXIPL, PKDCC, SLC6A17, IFT54, ST6GALNAC5, MAPK15, E2F3, MCEMP1, CD3D, TEX11, DUSP6, BCHE, AHRR, SAXO3, LIMS1, DPT, GALR1, HBQ1, GPRIN1, GNAT1, EBI3, ZP1, RHEX, AIF1L, CALB2, SLC7A7, PPFIA2, CRB3, MAGEL2, ZNF275, GJB7, REEP6, TUNAR, ELANE, ABHD15, EPHA8, PRB3, CDK15, TBX21, FSTL5, TOX, THSD7A, TDRD15, TMEM177, S1PR3, IL2RB, SPOCK2, SH2B3, FCN1, SNX22, BCAS4, SLC24A3, PLEKHG2, SCARF1, CYP4F22, PDE8B, FKBP11, OLFM3, PACSIN2, CDC42EP3, MAT1A, GGT6, CNN3, ZNRF3, DNPEP, KSR2, ROPN1L, FAAH2, EXOC3, SMIM22, MS4A8, GYPC, BEST3, FNDC9, TYRO3, ARAP3, PECAM1, GRIK3, CD247, ABHD6, KCTD4, PCYT1B, S100A12, TAF9, CEL, ERBB4, PRLHR, P2RY1, NOS1, INSYN2A, MKRN2OS, ALDOB, PHLDA2, CR1, CD244, PNMA6E, TCEA3, CXCR2, ITM2C, HCAR1, LTBP1, MEGF11, BICDL1, PCNX2, MPO, TGFBI, BRF1, GALNT9, CRTAC1, A4GALT, PHLDA1, FOXJ1, CPLX3, GATA3, USP31, LRRC38, SGIP1, VSTM1, DCAF12L2, APC, XKR7, PPP1R3A, PLIN2, STOM, ONECUT2, DCDC2C, FCGR3A, HDGFL1, IL1R2, TP63, AP1S1, CHMP1B, CHRNA2, RIMS4, SMTN, CD300C, SLC6A1, CD79B, FPR3, RAP1GAP, ARK2C, PCBP3, MET, LRRC20, RBBP9, TLL2, TRIP6, LYG2, TEX26, PGR, PHYHD1, ARPP21, HAVCR2, KAT2B, SLC9A7, SLAMF6, FOLR1, SLC66A2, SHC4, PDCD4, NKAIN2, CACNA2D2, PTP4A3, SH3GLB2, CELF3, ARL5A, FTCDNL1, ZNF385C, MANSC1, SIT1, CDH17, SUSD3, ZNF423, ISL1, GPHA2, ADCY4, CHODL, GPR63, PTN, DACH1, NECTIN1, SPHK1, PNMA5, PSMB8, GRIA4, SLC7A8, SMPD4, GPRC5D, PLAGL1, MYCL, CCN2, SSTR1, USP46, KLHL1, CDYL2, ST3GAL4, C1orf115, ATP1B2, TOX2, CALHM1, BCL2, CFAP73, RBPMS, CHST9, ARHGAP36, RET, C16orf54, OPRM1, NSG1, CHST11, CLIC4, GPD1L, SWI5, STEAP1B, LTB, DNTT, EML3, RNASE6, SCGB2A1, OMD, TOMM20L, DGKK, TRAF3IP3, SPMIP8, C8orf74, SLC7A2, C17orf107, UQCC5, MSX1, IL15RA, XRCC1, LRRC8D, TSC2, NDST3, SHISAL2A, SCN2A, SLC12A8, LUZP2, SHISA2, RNF228, STRC, NR2F2, CLDN11, GRAMD4, ATP1A4, GAD1, KCNK12, DENND2B, GAL, GPR174, HAMP, DNAI2, REEP1, HMGN5, MYH7, FOLR2, TLX3, GNPTG, IRAK2, DRD2, LDB2, KLC3, MYOT, TMEM151A, CSH2, PMP22, OR7A5, ST3GAL1, RASGRF1, SLC12A7, TRAK1, GABRA4, IDNK, SNX29, ANOS1, STXBP1, RAI2, MPPED1, SGCD, LAIR1, RALGAPA2, ERBB2, TBC1D10C, GPR149, KLF14, GRK5, HPN, MMP9, MSI1, AHNAK, VEGFC, NFIX, HIP1R, ITIH2, INHBE, GPM6B, ZNF74, CREG2, CHST15, ITGA5, GRAP2, ADGRA2, ALAS2, NRP2, CSHL1, DNM3, KIF4A, USH1C, KCNK17, TBX19, IL12B, TRPC7, GPX2, NAPA, CUX2, PCOLCE2, LRRC8A, GMDS, EHD4, OSR1, FCRL5, TNFRSF25, HEPH, DNAJA2, FSTL3, TNC, ZDHHC9, IKZF3, SPIRE2, SLC8B1, KCTD17, MSR1, ENPP6, IL22RA1, TNRC18, C2orf80, LCK, PLLP, IL1R1, CDH18, IGSF21, OLFML3, NAT16, NRN1L, CD48, NLGN1, LCP1, OPHN1, TMSB15A, PNMA6A, MTARC1, ACSL5, FAM13A, IL18RAP, NGB, CD163, RCAN2, HCN2, ANKRD6, RASSF2, MEGF10, RALYL, TSPAN2, TTLL6, RASD1, SVOPL, TCF7, ETS1, THY1, AQP5, TEK, DEFA3, FCGR3B, CA12, NCKAP1L, FOXC2, IL17RD, STXBP2, CKMT1B, CGB7, PLB1, WWTR1, APOLTP, CBLN4, NPY5R, CD96, B3GALT1, ANKFN1, C3, OR7C1, PDE1C, NCAN, PCDH11Y, CYGB, TBX18, SAMD9L, TMPRSS11A, HLA-G, HCST, NELL1, ATG9B, GUCY1A2, CCL15, PGAP4, OXCT2, ICOS, RBMS2, MFGE8, FFAR4, MAMSTR, NEFL, RGS17, CACNG2, ITGB3, MLKL, COL1A1, TRIM9, ALCAM, SAMD11, PAPPA2, SLCO3A1, COL2A1, ATP10A, TMEM176B, GPC1, TMEM132C, ATP2B3, KISS1R, LAPTM5, PLAC1, FAM110C, TSLP, GLRA2, PLEKHD1, SSBP2, LMTK1, DLK2, FHL1, FAM217A, CRHR1, ADARB2, CLEC10A, F13A1, BSG, CASQ1, CDC42EP5, SATL1, CAMK2B, EPHA5, TLR1, ERG, EYA1, STK32B, ASPG, CNIH2, EOLA1, OBP2A, CKMT2, NOX1, ASPNAT, LCN6, PSD, NLRP5, ZNF740, CHRNA4, SCML4, C1orf167, GAREM1, PKM, B3GNT2, ESR1, ZDHHC19, VDR, TGFBR3L, CDH12, ABCA13, CD4, GRIN2B, CEACAM8, E2F7, NEK6, PTPRN, OVOL2, KHDC1L, DHH, HEPACAM2, DLGAP2, EFNA1, ALDH1L2, SCN7A, PPM1L, SLC16A2, DIO2, CD6, FAM110D, HTR1F, NSG2, CD14, AGPAT2, SPN, RIBC2, PCOLCE, HS3ST1, GALNT12, VEGFA, TTC9, SYPL2, FAM181B, GPX8, GAS7, PPP1R3D, TLE4, AEBP1, CCR1, C1QB, OTOGL, LITAF, GLT1D1, CHRNB2, LMBRD2, MTCH1, KIAA1671, KLHL29, VWA1, CFAP95, ODF2, EPS15L1, PRND, NTS, C3AR1, RHBDF1, PYCR2, THEMIS2, FERMT3, ASTN2, CAMKK1, RASAL1, C8orf34, INHBC, RNF208, SEMA3F, TC2N, PPP1R18, HMCN2, CTSO, CLCNKA, MAMLD1, DEFA4, CHRNA9, KIRREL2, PKIB, MC2R, GRB7, LYAR, RHOBTB1, RNF150, BAMBI, RXRG, FRMD5, SEMA3A, FAM217B, CFAP251, TPM3, ELMO3, ENTREP2, PNPO, CGB5, RTBDN, SAXO4, SPINK2, CXCR3, ATP2B2, MAP4K1, SHISA8, RFLNA, SMIM1, TNFRSF10A, GABRA5, SIRPG, ADGRE5, SCT, SLC1A6, TLR8, SLC6A12, SCGN, DEGS2, LEFTY2, UNG, CPXM1, TTR, CTSF, PTGDS, GUCY2F, CCDC88C, TGIF1, COL28A1, GMPPA, PCMT1, MYZAP, PAX9, CERK, POU2AF1, CPNE7, TNFAIP8, MMP8, ENTPD6, TRIM29, TMEM158, NRDC, DNAH11, TEAD2, STMN3, ADGRL4, MYL10, SFXN5, CD79A, GGT5, DCXR, KCNK9, CARD6, PLCH1, CASR, VAV3, KIAA2012, ZMAT3, DPCD, CREB5, LPIN1, NTN4, FXYD3, CTRB1, SLC30A3, OPN4, SLC17A3, ELMOD1, MEOX1, PKP3, PRDX6, L3MBTL4, RAB13, RGN, FBP1, INSM1, SLC67A1, SLC10A2, NXPH3, LZTR1, PAMR1, SLC26A9, FREM3, CHAF1A, BCL11A, OLFML1, SHC3, CES4A, TMC8, GNA15, SECTM1, LY6G6D, RCSD1, AKR1B10, FCER1G, CHRNA7, CNGB3, TRIM68, THRB, PDE11A, GPR12, ZNRF2, ASB15, SYT16, HCN4, SORD, KCNS2, GCNT1, CLRN1, SULT1E1, TSPAN17, CD300LG, NOP14, ACP7, XKR4, CERS1, KCNH6, ROR1, JAM3, PRRG1, NOSTRIN, BDKRB2, SLC43A3, SDF2, MATN2, OLFML2A, P3H2, CRIM1, FOXF2, CDH22, CDCA7, BET1, FOXD1, GNG4, PMAIP1, TMSB4X, SCIMP, PHLPP1, ROBO4, PRICKLE2, BRINP1, FBLN1, ZBTB49, TPM1, SAP130, NTHL1, JCHAIN, ITGB8, PUF60, CCNG1, ANKRD18B, PIK3C2B, ECM1, ATP1A2, UCK2, IL27RA, CCDC69, ASB4, HCRTR1, KCNA7, TRIL, MPPED2, LRRC17, TM4SF1, NOS3, FLT1, KLF4, ALDOC, HRH2, FBXO31, TNFRSF18, PRICKLE1, ARHGAP30, LRCH1, MTCL2, C8orf48, CRPPA, NEDD4, LY9, FBLN7, MDFI, ABCB9, TCERG1L, KRT84, FHOD1, SLC10A4, LRAT, FASLG, LRRC10B, ITGB2, JPH1, ARHGAP44, SQOR, SLA, PADI4, ITPK1, AMER3, PTPRO, SHANK1, ODAPH, SSPN, CUL7, SCN5A, DUSP29, FAM174B, BLVRB, DAPK2, SLC35B4, CNTN2, PRXL2C, SLC22A3, CD83, DSP, TRPV6, GRID1, MGAT4C, FABP3, SEPTIN14, SPRY1, PDLIM1, RPRM, RGS3, EPS8L2, UNC5A, KIF3C, SHE, USP43, PLCXD2, RAB3B, GJB2, SEPTIN9, TAP1, PLPP4, LYN, CDK1, CDH11, OCA2, REC8, FAM3B, ZDHHC18, CYP2W1, PWWP3B, DPYSL5, KCNQ2, SLC5A3, GPR52, PTPRJ, WNT5B, GH2, DIRAS1, IGFBP4, STXBP5L, SERPINA5, ALDH1A3, STYK1, PGAP1, MTSS1, DYNLT5, CA1, MSI2, TNFRSF13B, TENM2, GPR153, WRN, ABTB3, CALD1, HLA-E, PLEKHA7, TNIK, BSND, GHSR, SSC4D, TMEM150B, CHADL, TIGAR, SVEP1, TLR2, CHRNE, IL6R, ECE2, GFRA2, FZD9, CGB8, HFM1, SOX2, ALS2CL, BMP6, KIF5C, CYTH4, IL2RG, MPP2, CDH8, GPD1, GGTA1, DAB2IP, SPI1, PRAP1, TNFRSF1A, MAPK4, TRIM62, PDS5B, NPW, FOXL2, STAB2, TOMM34, FAM181A, SH3BP2, NID2, SMTNL2, CHRNA1, PKD1L3, SORCS3, NR2F1, NHLRC4, ADGRA3, MAFB, SAXO5, WNT5A, TGM2, ZCCHC12, FRMD4B, TMIGD3, MAP2, NKPD1, DCX, FOXK2, CHMP4C, SLAMF7, SORL1, IRX6, SOX9, TMEM61, COL6A1, PCDH15, CDH13, CD86, EFEMP1, TSPAN33, ENTPD8, NPAS3, PCNT, SEMA7A, UNC5D, ABCG2, MCF2, ZNF608, RHOJ, LINGO2, CFH, TSHB, TMEM201, TDO2, PROKR2, CYB5R3, GUCY1B1, DENND2D, GPR150, TXNDC12, GPRC5C, CARNS1, SLC51A, NT5DC3, C7orf57, ENTREP1, ZIC3, FCGR2A, SLC47A2, BMP7, CDK5R2, TANC2, GPX1, C1QC, UACA, FSTL1, ADGRD2, ADGRD1, CDK2AP1, MCOLN3, USP27X, RFLNB, TPST1, KLRB1, GRM5, IGFBP7, NRXN1, ITGAL, CIMAP1B, FLRT2, CEP72, BCR, S100A8, PRKG1, SLCO5A1, TBX3, CXCR6, IFITM1, UGT3A2, FMO1, TDRD9, AFAP1L1, SCTR, MYT1, AMBRA1, ANKRD45, NRG3, TMEM178B, CD248, TMEM229B, ORAI1, THBS4, MRC1, AKAP5, RYR3, GRIK4, MINAR1, IGDCC4, THAP7, ACOT7, SPATA2, MYBPHL, MAP6D1, FRMD1, DOCK4, FOXL1, STX1B, LRRC73, CFAP161, TEAD4, HCRTR2, LIPC, ATP12A, CPLX2, PPIB, LGALS3BP, COL4A2, TBXAS1, LMX1B, TXNL4A, RAMP3, POU2AF3, ZIC1, CELSR1, SSR2, RGMA, GSTM5, DISP3, S100A16, GLRB, DLK1, FCRL2, VAV2, DNAI1, MOCOS, BBOX1, C14orf180, PLA2G4E, NETO2, SERPINF2, CEMIP, TMEM47, JAG2, MCM10, CD40, CALHM5, ZFPM1, OR10G2, C1orf116, GRHPR, MFAP1, STARD4, GUCY1A1, S100B, B3GALNT1, MGP, COL22A1, TYROBP, PLCB1, SLC34A3, GPA33, SLC45A3, SSX2IP, TMPRSS11B, CRYGD, PEMT, DAPL1, DHRS2, CCDC190, NGFR, FOXP2, FAM24B, NBPF6, RSPO2, GPR4, FAT4, TCF21, PRSS33, SEPTIN5, XPNPEP2, PLRG1, WHRN, GRIP1, CD109, POR, CADPS, LGI3, SEC14L5, ADPRHL1, EBF1, FOXL2NB, ITIH1, PDE1A, KCNIP1, ASPHD1, CTXND2, B3GNT4, FAAH, IDI1, ADGRB1, SLC25A14, CPVL, RFX6, COL4A6, EIF4EBP2, PKN3, RTN4RL2, COL13A1, P2RY10, MYO15A, NISCH, EBNA1BP2, CCL26, ISL2, HHATL, ARHGAP9, PTPRH, IL3RA, SERTM1, TENM4, IGFBPL1, MYADM, INSYN1, CRISP2, FUT1, OTOS, SLC32A1, XKRX, TPH2, RELL1, TOR3A, FAM168A, KCNK10, TMEM200B, PLSCR5, RELL2, MUC2, ZAP70, ARHGEF18, NPHP4, CBX8, COL3A1, BTC, SLC4A1, IGF2BP2, ADGRE1, FAM237A, PRL, PDIA6, FEV, RAB40C, WNT16, OR10G3, DNER, SLC44A2, MDGA1, PIK3R6, POMC, PRPH, ST6GALNAC6, PNMT, PSAT1, CRABP1, FFAR2, TIMP4, H3C10, MFAP5, WNK3, MYO3B, NEDD4L, AIFM3, AKAP14, SPATS2L, CHST3, LMX1A, EGFR, NKAIN3, KIF1C, LRRN4CL, ARHGAP29, HYAL1, TYMP, SLC1A4, CDKN2A, HSH2D, AGMAT, HAL, ENPP5, FAIM2, RPS6KA1, VWA5B1, SLC71A2, APLNR, C6orf15, CSF2RB, MDK, SYN1, EFCAB12, ADGRG3, TNFRSF10C, GRB14, HHIP, NMU, USP6NL, MS4A3, ALDH1B1, SLC9C2, CLMP, SHMT1, SHISA7, FNDC10, GDF10, TTN, TEAD3, YIPF2, MAPRE3, EVA1C, RGS7, STAR, RNF224, B4GALNT4, PPARG, NEUROG3, PRR13, FAM53B, ADD2, PTPRN2, FN3K, MAP3K15, CRK, KCNH7, CYP2S1, PSG8, ADAM15, SCGB3A1, C3orf18, PADI2, CXXC4, FGFR3, GSDMD, ABCC6, CSH1, RNF128, COCH, C3orf80, CELSR2, KCNMB2, MS4A7, CD33, GPC4, DENND5A, CIB4, FHL5, IRAG1, SZRD1, PAQR9, BCAT1, DOCK6, IQSEC3, DUSP10, STAB1, MAGED1, TMPRSS4, COL26A1, P2RX2, PON3, RBP4, CLEC16A, CFAP61, MYH15, SLC30A10, SYT13, ZNF697, GPR139, HMGB2, INSYN2B, UPK3A, HSPB3, FZD2, QSOX2, C14orf132, PTPRD, FHOD3, GPR143, CNKSR3, UBL4B, AP3B1, FCRL6, ETV3L, ZIC4, KCNS1, COL19A1, C6orf118, SIGLEC10, DDN, ESAM, CDH3, ARL4C, PCLO, SEMA4C, DKK2, LMOD3, MMRN2, TAGLN, MMP13, DKK4, ME1, HTATSF1, RGS8, KCNA6, PPP1R13L, TGFBR2, ZDHHC11, SCARA5, VSIG4, CHML, FUT8, TPPP3, QPCT, SALL2, VSTM2A, FRMPD1, LURAP1L, SMYD4, C13orf42, SLC16A12, NBPF10, TNFRSF11A, SEMG2, POSTN, NINJ2, SYT12, CHST10, MYO1A, ZNF804A, TMEM94, NSMF, C1QL4, RAB38, NRN1, VSTM5, CTDSPL, ELAVL3, DNAJC6, GNG5, KCNJ9, KNCN, NTRK3, PDCL2, CYSRT1, CD3E, S1PR1, VARS1, RPH3AL, MB, THEMIS, RIMS1, NSF, LSS, LUM, ARTN, CADM2, LAMA5, DMD, RD3, CLVS1, COL4A5, SNX9, CHIA, URB2, GNRHR, MXD4, FILIP1L, VIT, KRT23, TUBB4A, VPS37C, NCAPD3, CLSTN2, GNG3, TMC2, MCAM, GPHRA, ARHGEF3, ATP13A4, SEZ6L, INSR, BMP5, DCN, CEP55, SLC14A1, SLC60A1, PDE4A, KCNJ6, TTC24, FCAR, TMEM121B, PIM3, GDF5, SLC26A6, RPEL1, SNX33, SPARC, KRT8, ZFTA
